Paper: PMC9141964
Source: Rummagene, which extracts columns of genes from supplementary tables. Genes are given as human symbols even where the study used another organism, and not in the table's order.

Column: genes-13-00720.nxml--Gene_Name
Caption: Eight genes were identified as prognostic biomarkers to carry out the risk score (**Table 1**)  Eight prognostic genes were screened out via WCGNA and co-expression analysisRNASE2CGB5INHBEDUSP1APOA1CD36PTGER3CTLA4
Genes (8): RNASE2, INHBE, CGB5, DUSP1, APOA1, CD36, PTGER3, CTLA4
